Paper: PMC11551539
Source: Rummagene, which extracts columns of genes from supplementary tables. Genes are given as human symbols even where the study used another organism, and not in the table's order.

Column: fphar-15-1441233.nxml-TABLE_1-Exposure; DataSheet1.PDF-1-exposure; DataSheet1.PDF-3-Exposure; DataSheet1.PDF-4-exposur
Genes (5): MPI, LTBP4, TCN2, LTB4R, PSMA4
